Paper: PMC6788777
Source: Rummagene, which extracts columns of genes from supplementary tables. Genes are given as human symbols even where the study used another organism, and not in the table's order.

Column: v1.xml-TABLE_2-MediatorGene
Genes (6): SLC9D1, ITSN1, RALGDS, NINJ2, EVA1C, MSH6
